Paper: PMC12733087
Source: Rummagene, which extracts columns of genes from supplementary tables. Genes are given as human symbols even where the study used another organism, and not in the table's order.

Column: genes-16-01415.nxml-Table_3-Gene
Genes (21): ABCA4, AIPL1, AR, CABP4, CFAP410, CFAP418, CNGA3, CRB1, GNAT2, GRM6, GUCY2D, KIZ, MERTK, NMNAT1, PDE6B, PDE6C, PRCD, PRPH2, RDH12, RPGR, RPGRIP1
